Paper: PMC11121045
Source: Rummagene, which extracts columns of genes from supplementary tables. Genes are given as human symbols even where the study used another organism, and not in the table's order.

Column: ijms-25-05165.nxml-Table_1-Unnamed_2
Genes (14): AIRE FCF1 MCM3 TAF12 GPATCH4 EIF5 PURA TAF1A FBXL19 NEUROD4 TARS3 MKRN2 IRF2 HMGB4

Column: ijms-25-05165.nxml-Table_1-Unnamed_3
Genes (9): SP110 RRP12 NACA POGK NABP2 POU5F1B THAP7 HSPH1 JUN
